Paper: PMC6043648
Gene lists read by software from the paper's tables and supplementary files (Rummagene). Names were converted to human gene symbols, whatever the organism studied; row order is not kept.

Column: table_1.docx-0-Gene
Caption: Click here for additional data file
Genes (8): ARG1, CXCL10, CXCL9, GAPDH, HMOX1, LYVE1, MRC1, STAB1
